Gene lists read by software from the paper's tables and supplementary files (Rummagene). Names were converted to human gene symbols, whatever the organism studied; row order is not kept.

Genes (275): ACADL ACAT2 ACER1 ACSM3 ADAMTSL3 ADGRF1 AFF3 AHR ALKAL1 ALOX5AP ANKRD37 ANO1 ASS1 ASTN2 BDNF BGN BMAL2 C1QC C8orf34 CALHM5 CCL19 CCL2 CCL21 CCN1 CCN2 CD163 CD177 CD180 CD52 CD53 CD68 CD84 CDH13 CDH17 CFAP69 CFH CHI3L1 CHIT1 CHRNA2 CHRNA5 CIMAP3 CLDN1 CLGN COMP COXFA4L3 CP CPNE4 CRABP2 CSF3R CST2 CTH CTSC CTSS CWH43 CXCL14 CXCL17 CYBB CYP2J2 CYTIP DKK1 DNAH5 DNAH7 DPP4 DPYS DUSP4 EFCAB12 EGR1 EGR2 ELF3 ELOVL2 EML5 ENTPD1 ENTPD5 EPB41L4B EPHA5 ERP27 ESRRG FABP1 FAM13C FAP FCER1G FCGR2A FCGR2B FHL1 FIBIN FILIP1L FN1 FOLH1 FPR3 FRY FRZB FUT2 GABRP GCNT2 GCSAML GEM GLB1L2 GLIPR1 GNE GNG4 GOLM1 GPA33 GPM6A GPNMB GPR158 GPRC5A GREB1 GUCA2A H2BC18 H2BC21 HGD HHLA2 HLA-DQB1 HMGCS2 HSPB7 ID1 ID3 IER3 IFI6 IGSF6 IL13RA2 INHBA INSIG1 IRF8 ITGA8 ITGAX ITGB2 ITGB6 ITGBL1 JUNB KCNAB1 KCNH6 KCNJ15 KCNN2 KCNT2 KLK11 KLK2 KRT19 KRT20 KRT7 LAPTM5 LCN2 LGR5 LIFR LILRB4 LMAN1L LPAR3 LPL LRRC7 LRRC9 LRRIQ1 LSAMP LTF LXN LYZ MACC1 MAP2 MASP1 MEP1A MET MIPEP MMP7 MMP9 MOXD1 MS4A12 MS4A4A MS4A6A MS4A7 MSR1 MTARC1 MUC1 MUC13 MUC2 NCAM2 NCAPD3 NCF2 NEXN NIPAL3 NKX3-1 NNMT NOX4 NPL NR4A2 NRXN3 NTRK2 OLFML2B OPHN1 OPRK1 OR51F2 PCDH10 PDE10A PDE11A PDE3A PDLIM3 PEBP4 PLAAT4 PLAU PLEKHH1 PLN PLXNC1 POSTN PPM1E PRIM2 PROM1 PRRX1 PSAT1 PTGS2 RAB6C RANBP3L RARRES1 RCAN3 RDH11 RLN1 RLN2 RNASE2 SACK1D SBSPON SCD SCIMP SCNN1A SELE SEMA3A SEMA4G SERPINA1 SERPINE1 SERPINE2 SFRP2 SI SLC16A6 SLC22A3 SLC26A5 SLC27A2 SLC2A12 SLC35F2 SLC39A10 SLC45A3 SLC5A1 SLC7A11 SLCO5A1 SLITRK6 SLPI SNAP91 SPAG6 SPOCK1 SPON2 SRPX2 ST8SIA6 STMN2 STXBP6 SULF1 SULT1B1 TFF3 TGM2 THBS1 THBS2 TMEFF2 TMOD1 TMPRSS11E TMSB15A TNFAIP2 TNFRSF19 TNFRSF21 TREM2 TRPM8 TRPV6 UNC80 VCAN VGLL1 VIPR2 VNN2 VSIG4 WFDC1 WNT2B WNT5A ZNF385D
Column: oncotarget-08-10565-s002.docx-0-SELENIUM_1
Caption: for 1380 out of 2765 genes, of which 661 were down-regulated and 719 up-regulated (**Supplementary Table 1**)

Genes (13): CCN5 COL18A1 IFNG IL1RN JAG2 MAP3K7 NEUROG1 SPDEF TAB1 TGFB1 TGM2 TNF TP53
Column: oncotarget-08-10565.nxml--Unnamed_0
Caption: observed expression changes. Predicted upstream regulators were considered relevant if the z-score was below -**2**  The top-5 of the predicted activated and inhibited upstream regulators with the highest and lowest z-scores according to IPA Upstream Regulator AnalysisSeleniumTNFPDGF BBTP53TGFB1STAT5a/bTAB1SPDEFMAP3K7WISP2PlaceboCOL18A1NEUROG1JAG2IL1RNIFNGTGM2

Paper: PMC5354681
